Paper: PMC12869252 (part 5 of 12)
Gene lists read by software from the paper's tables and supplementary files (Rummagene). Names were converted to human gene symbols, whatever the organism studied; row order is not kept.

Column: mmc1.xlsx-ST8-Unnamed_353
Genes (47): BNIP2 LDLRAP1 MAP4K5 CRTAC1 VPS4B CEND1 PCDHB15 TRAF2 LHPP NGF IL1RN CPXM1 SMAD1 EXTL1 RBP7 SIGLEC9 SEMA4D ATG16L1 M6PR PAK4 PDLIM7 PTPRK INPPL1 CASP1 FLI1 ARB2A DAB2 SEMA3G ACRBP CEP85 WASF1 ANXA11 AIF1L MYO6 SEMA7A ARHGEF10 SDC1 PEAR1 POF1B STX7 KAZN NPTX2 MTSS1 PLA2G2A PALLD RAPGEF2 RCOR1

Column: mmc1.xlsx-ST8-Unnamed_354
Genes (47): MYOM1 IGSF9 TNFSF13B PDCD6 APOL1 AAMDC BIN2 DGKA EFNB2 CES1 PSTPIP2 AKAP12 MTSS1 ADAM23 ERP29 APPL2 RBPMS2 NFKB1 SLAMF7 GMPR DMD SLC51B HPSE QDPR FUCA1 NAGA TFF1 DNAJB14 PDE5A PLCB2 GLRX STX7 NRTN IL34 DHRS4L2 MZB1 INPP5D LILRB5 CASP1 USP25 WAS DECR1 B3GNT7 SDCCAG8 MAN2B2 ATG16L1 GALNT3

Column: mmc1.xlsx-ST8-Unnamed_355
Genes (48): CD40 CCL2 PDE5A IL2RG BAX PINLYP SERPINH1 CA12 PCSK7 HTRA2 F2R PKD2 ICAM5 WIF1 IL18 CASP8 ART3 EIF4E PLA2G4A WASF1 LTB MAPK13 GNE LY75 KRT19 SPRY2 GCLM DAPK2 RABEPK ENDOU LAT ASRGL1 DNAJC6 LAG3 NAGA ADAMTSL4 TDO2 NEDD9 ACY1 SMPD3 CDCP1 ANXA3 FZD8 IPCEF1 VAMP8 IL22RA1 INPPL1 TANK

Column: mmc1.xlsx-ST8-Unnamed_356
Genes (46): L3HYPDH ENO2 CALCA CCL11 BRAP SERPINE2 TEF ARHGAP25 FOSB ITGA6 MYBPC1 AK2 GOLGA3 HRC LBP DUT KLHL41 TBC1D23 VSIG10 M6PR SIAE SDK2 NOS3 TFRC DNAJB14 BIN2 TNNI3 CCL21 TRIM21 CAPN3 ITGB6 NMNAT1 STX6 NOTCH3 PLA2G4A INPPL1 ADH4 ANXA4 VSTM2L IL34 SPINK4 LIPF LILRB5 DNAJB6 FBP1 PCDH12

Column: mmc1.xlsx-ST8-Unnamed_357
Genes (48): C1QTNF6 MAP2 EIF4EBP1 TCL1A YOD1 SBSN CRADD CHI3L1 EDNRB KLHL41 FMNL1 TIMP3 KRT19 SUSD2 RIGI IPCEF1 OTUD6B C1GALT1C1 PTEN CCL27 CILP APOC1 DUT MMP3 FBP1 TRIM25 MAX SELP NMT1 TRAF2 SLC51B STX16 GMPR CAMSAP1 RPE MME S100A12 RNF43 IRAK4 FUT8 CCER2 SERPINA1 FKBP7 NEXN B3GNT7 TBC1D23 CD209 GBP4

Column: mmc1.xlsx-ST8-Unnamed_358
Genes (47): S100A4 MST1 TRIM25 VEGFC EP300 SAXO6 SMTN NPTX2 NPY LATS1 WAS WASF1 SIGLEC9 MYL11 SUGT1 FLI1 NCK2 RBPMS2 IGSF21 GRK5 SCRN1 GFRA3 PSTPIP2 CD36 PLXDC1 UNC79 TRAF2 SPOCK1 TIA1 ING1 FXYD5 LYAR ACRBP PRSS22 CASP9 RGS10 VASH1 CIT GOPC CSF2RA GNE SERPINA1 FCN1 DLK1 CSF3R L3HYPDH KRT18

Column: mmc1.xlsx-ST8-Unnamed_359
Genes (46): OLFM4 APOE CLIC5 VAV3 GCC1 VSIG2 PRKG1 NOTCH3 ANXA4 S100P ACHE DNAJC21 CCL20 DCTD TIA1 GOT1 WAS CD70 PLXDC1 VMO1 CPA2 QDPR PCDH12 PALLD PDLIM7 BIN2 CDK1 ITPA IL17D SOX9 MAPKAPK2 RAPGEF2 NFATC3 M6PR PI3 LTA4H TCN1 AKAP12 SORD KLK7 CILP SAMD9L CASP10 ASRGL1 GCNT1 FCRLB

Column: mmc1.xlsx-ST8-Unnamed_360
Genes (46): ECHDC3 RIGI TRIM26 RPE DUT PDE5A ANXA4 ANXA3 VNN1 TNFRSF13C IL36G LIFR RARRES1 PSMD9 CAPN3 CASP7 BCR KAZN PDIA5 CRKL PODXL2 CLEC7A ENOX2 PLAU NTRK3 ENO3 LPP WIF1 DGCR6 DPP6 EIF4G3 NEXN VPS4B BAIAP2 NUMB ASRGL1 F11R PTRHD1 SPOCK1 MAVS APPL2 RRM2 APOBR TFF1 LILRB5 MAPK13

Column: mmc1.xlsx-ST8-Unnamed_361
Genes (47): DAAM1 GBA1 KRT8 CCL2 SPRR3 GRK5 GOPC SEMA4D PLCB2 CST7 APPL2 EVPL PTPRS FADD EXTL1 CA12 NFATC1 PIGR GCNT1 MDK RIGI FOLR2 SRPK2 RABEP1 ARHGEF10 BTC CHRDL2 LTB C7 RSPO1 SDCCAG8 NPY RAPGEF2 TNXB POMC PCYT2 TRIM5 CDK5RAP3 ARHGAP25 IL33 BAX SERPINH1 PCDH12 CX3CL1 MDGA1 FMNL1 GPRC5C

Column: mmc1.xlsx-ST8-Unnamed_362
Genes (44): LTA4H RCC1 CASP1 TIMP4 LCP1 PHACTR2 GRK5 USP25 S100A12 BRAP DNM3 COCH IRAK4 DIABLO PPP1CC SBSN DCTN6 WASF1 STX1B IL15RA ITGB7 EGFLAM TANK PPP1R14A CEACAM5 FES TMEM106A ECM1 USP28 SYTL4 CCL11 TBC1D23 FOS PPP1R14D NUB1 APOBR GMPR ING1 PDIA5 TACSTD2 PDZD2 MCTS1 USP8 STX8

Column: mmc1.xlsx-ST8-Unnamed_363
Genes (45): CCL2 PECR TAX1BP1 CCL13 LEP RNF41 ADAMTSL5 SCRN1 MAVS CASP9 NOS2 FCGR2B CAMSAP1 PDLIM7 CCL27 PON1 TNFSF12 GRK5 TRIM21 CAPS CA3 APOH TMEM106A BCL2 ENSA SNAP23 DNAJC9 ACE2 FAM171B NCK2 PKN3 IL4R CHRDL2 GNE GCLM TNFRSF13C CHAD BIN2 CACYBP SERPINB8 TGFBR3 TRIM25 LRG1 LTA4H OPLAH

Column: mmc1.xlsx-ST8-Unnamed_364
Genes (47): VNN2 SEMA7A DUT SUSD5 FCN1 CASP10 IDO1 TJAP1 CEND1 RILPL2 SNCA PMS1 CA3 PTPRZ1 IL33 EVI5 CLIC5 COL9A1 MAVS ITGB1BP1 MFAP5 ADAMTSL5 PTPN9 RRM2B DPP6 FUT8 FCAR MNDA ACYP1 FXYD5 FGFBP2 NGF PLA2G2A APPL2 WASF1 PI3 PKD2 UNC79 NFATC1 RAB33A CASP9 GCNT1 SPESP1 ICAM5 RECK IL33R M6PR

Column: mmc1.xlsx-ST8-Unnamed_365
Genes (46): SMPD1 PTGR1 NFATC1 ACHE KLHL41 CCL8 VSIG2 IL36G PTH1R REPS1 LTBP2 RPE DPP6 NUDT2 FUCA1 MICALL2 ARAF EREG PLAU ANGPT2 FAM13A STAM PDGFC CPLX2 SPP1 GZMA ATOX1 TBL1X BIN2 BAX EDNRB WWP2 CDK1 S100A14 MST1 ITPA TREM2 ZBTB16 NUB1 SNED1 IRAK4 SELP TNC VPS4B DXO NEDD9

Column: mmc1.xlsx-ST8-Unnamed_366
Genes (48): BRAP CHI3L1 TARBP2 SDCCAG8 PKN3 GOPC AREG TIA1 TIE1 CD33 FAM13A DNAJC21 CASP8 F11R LRRC37A2 SH3BP1 ACRBP FGR CEP170 TXNDC15 CXCL1 ITGA6 LPP NUB1 ANGPTL1 NFATC3 ARHGEF10 WASF1 PRSS53 ITGB7 NFU1 PPM1A ICAM2 DNER LIF CXADR TGFBR1 PTPRS MTUS1 SDC1 DAAM1 CDH6 SMAD3 BID USP8 PRKG1 NFATC1 CRKL

Column: mmc1.xlsx-ST8-Unnamed_367
Genes (48): CES1 MSRA PDLIM7 PTK7 SATB1 TBL1X FOLR2 PEAR1 MAX SMS IRAK4 TFPI2 CD7 EDNRB ARL2BP TIE1 IGSF9 BIN2 VCAM1 PSIP1 CORO6 CASP1 NID2 PDCD1LG2 SIRPA RAB33A GGACT PKN3 NPTXR CEBPA IMPACT NMT1 ATG16L1 ANXA4 CASP9 MDGA1 PDZD2 PTPRH IGSF21 SEMA6C TMED8 CAMLG CTF1 FAM3B DNM3 NUDT16 RAB11FIP3 VPS37A

Column: mmc1.xlsx-ST8-Unnamed_368
Genes (48): IL17D PACS2 PRUNE2 LCP1 PIGR FGD3 PPBP DUT SAXO6 GOT1 ZHX2 VCAM1 RAB33A CAPS VSIG10L TBCB CPB1 DAPK2 LZTFL1 SIAE CXCL10 PDIA5 STX7 SEMA7A ANKMY2 PIBF1 GCLM PHACTR2 IL6 ARB2A SPINT1 DBNL GC SPESP1 PSTPIP2 LGALS4 IL33 TREM2 SHMT1 ENOX2 SLAMF1 PTPN9 TNFSF12 MYCBP2 RIGI ARID4B TPPP3 TRIM26

Column: mmc1.xlsx-ST8-Unnamed_369
Genes (47): CCL21 IL34 DYNLT3 SLIT2 C4BPB IRAK4 CDC42BPB CYB5R2 CMC1 SH3BP1 DTD1 FOXO1 WASF1 ITGA11 LRPAP1 NEXN FAM13A TRIM5 USP8 NELL2 GPC5 PTGR1 GOPC TIA1 MFAP5 ICAM5 GRK5 MYOC DDHD2 BABAM1 ACE BCAT1 APPL2 BNIP2 ACE2 SPINK5 OXT TNXB ARAF DKK3 PLXNA4 PALLD CACYBP RAD51 VNN2 PODXL2 WFIKKN1

Column: mmc1.xlsx-ST8-Unnamed_370
Genes (48): COL9A1 FOLR1 CD33 IL1RN L3HYPDH YTHDF3 DBNL CD86 BIN2 CCL8 FRZB USP8 IFIT3 CXCL3 SPINK5 GALNT2 PIBF1 INPPL1 HCLS1 BAX CDCP1 TACSTD2 MAGED1 LCN2 LHPP STX7 TCN2 ANXA4 PPM1F GZMA CDHR1 CEBPA NCK2 ARHGEF12 LRRN1 KITLG FCGR2B PDE5A LACTB2 ENO3 LTA4H RABEP1 MED18 PDLIM7 CD84 COL9A2 AP3B1 CTF1

Column: mmc1.xlsx-ST8-Unnamed_371
Genes (48): SERPINH1 FCGR3B SH3BP1 CSPG4 PLA2G2A SLITRK2 IL15 SPAG1 DNER TTF2 MRI1 CASP8 CNST MILR1 MMP9 B3GNT7 CPPED1 NFKB1 GALNT7 EIF2AK3 CAMLG RIGI UBQLN3 AKAP12 CXCL9 MYOM1 MME CAPS IL32 BRAP ITGB7 TP53 MITD1 STX1B MMP8 CDCP1 FOXO1 KLHL41 CPLX2 MAVS CXADR SCARF2 PRKG1 ITGA6 PKD2 APPL2 SLIT2 TNFSF13B

Column: mmc1.xlsx-ST8-Unnamed_372
Genes (49): CA12 PAK4 SYTL4 CXCL1 ECI2 CD40 KITLG CXCL9 PRSS22 DUT BLNK PMM2 TBC1D23 EIF4EBP1 ANGPT2 LAT2 RARRES1 HRC PAG1 CCND2 PTPN9 NFU1 ACY3 NPTXR TMEM106A IL18 TNIP1 APPL2 CSF2RB SATB1 ITM2A ITGAM CDC26 CASP9 PIK3AP1 CTF1 BAX C1QTNF1 MILR1 MAX NFATC1 TEF CAMKK1 DIABLO CEND1 PTPRH CAPS ITPR1 SKAP1

Column: mmc1.xlsx-ST8-Unnamed_373
Genes (47): NUB1 LRRC38 CD34 DBNL TBL1X ADAMTSL5 TPPP3 TGFB2 CD40LG AGT VMO1 FCRLB SKAP2 CLEC11A REG1B NT5E CD7 AIF1 BRAP DOK2 ADAMTS16 HSD17B14 LAT2 IGSF21 MITD1 CTSE WFDC1 KLK13 SLAMF7 SAXO6 FRZB ARID4B CRKL FUCA1 CXCL11 ZFYVE19 KRT14 SIGLEC1 GOPC SERPINE1 REEP4 ACTN2 TRIM25 TIPE2 TIA1 TFF3 SYTL4

Column: mmc1.xlsx-ST8-Unnamed_374
Genes (49): ITPR1 FOXO1 MITD1 CNPY4 USP25 PIK3AP1 PPM1F CD8A C1QTNF5 IL33 CEACAM1 IL2RG SIAE CASP9 PLXDC2 MYOM1 ARSB MAPK13 MYO6 CD40 UNC79 CD109 IFT20 DYNLT3 NINJ1 GFRA2 GCHFR LY75 PKN3 THTPA CAMSAP1 TRIM26 ART3 PI3 SNCA DTD1 TYMP ACTN2 ANXA4 MNAT1 ACADSB FEN1 APOL1 VCAM1 CXCL13 SLC27A4 PODXL2 PDIA5 TIPE2

Column: mmc1.xlsx-ST8-Unnamed_375
Genes (48): LILRA6 CNP PDGFA CPQ CNPY4 LRRFIP1 MDK DNAJC6 RIGI PDLIM7 OSBPL2 FUCA1 NFAT5 SEMA3G BRSK2 TRIM5 TNC PAK4 KITLG SERPINE2 PTRHD1 TEF PRG3 VAV3 CASP9 CILP ART3 CCL2 RAB33A HCLS1 AIFM1 SSH3 NT5E FST AMOT MYOC ANGPT1 IRAK4 BCL2L11 CLEC4A LEP MAP2 NRTN ITGA6 CDA OSM VPS53 SPRR3

Column: mmc1.xlsx-ST8-Unnamed_376
Genes (48): CNP EIF2S2 OPHN1 TACSTD2 CPVL CILP SORBS1 PAK4 CNTN4 STK24 GFRA3 VAMP8 CDK1 TGFB2 GGH CTSH MAVS PALLD DKK3 SHMT1 MITD1 PON1 NCK2 VPS4B USP8 FAM171B SKAP1 FUT8 DKK1 IL2RG ARAF PRSS27 SKAP2 S100A12 CD86 CHGA CORO1A MAX LBR SPINT1 STX7 PDCD1LG2 TLR1 IL3RA C1GALT1C1 TNFAIP8 CCL11 FKBP7

Column: mmc1.xlsx-ST8-Unnamed_377
Genes (47): SMAD2 PLA2G2A SERPINH1 IMPA1 ANGPT1 FCER1A NPY PRKG1 CRYM CD6 APPL2 BCAT1 AIF1 SUSD5 EIF4G3 IL15 CD200 TRAF3 SAXO6 TNC GBA1 CLC PACS2 MICALL2 CCL27 APBB1IP CACNB3 CTF1 IL15RA TYMP ARHGEF10 IL33 LTBP2 WFIKKN1 SPINK6 F2R ARHGEF12 PDP1 FKBP14 FEN1 ALDH5A1 GALNT3 PTN OSBPL2 SLITRK2 SNCA VSTM2L

Column: mmc1.xlsx-ST8-Unnamed_378
Genes (47): PI16 TIPE2 NTF3 NMI PRKG1 PALLD SPAG1 PAG1 MAN2B2 SPINK6 IL15RA CNP NXPH3 ILKAP FLT4 DGKZ KRT8 SH2B3 LILRB2 YOD1 SMAD1 VCAN NUB1 GCC1 AMOTL2 RGS10 PTPN9 VPS53 CAMKK1 GFER CSF2RB TNFRSF17 TNC VAMP8 FOXO1 ITGA6 SNAP29 SKAP2 VSIG2 STX6 ITGBL1 GRK5 CASP1 VEGFC BAX PTH1R CEND1

Column: mmc1.xlsx-ST8-Unnamed_379
Genes (46): HSD17B14 TBC1D23 CEACAM21 TRIM26 KITLG KLRK1 ANGPT1 CPVL YOD1 NFIC HSPA2 STK4 TREM2 FUCA1 LTA4H ENPP2 THBS2 ICA1 CPA4 MERTK CHGA CORO1A PDE5A KRT5 VSTM2L SAXO6 MAMDC2 PRND BCL2L11 AMOT APOL1 ACRBP DAAM1 RAB33A PDGFB ICAM5 PRSS22 MEGF11 PINLYP RILPL2 MSRA BRAP LAT F11R NRGN CLSTN2

Column: mmc1.xlsx-ST8-Unnamed_380
Genes (45): FCER1A PLXNA4 MTDH FCRL3 TFPI2 AXIN1 PDGFRA SERPINB1 MAVS PLAT MAP2 SAA4 CRYM LCP1 SERPINI1 AIF1L GPRC5C DDHD2 PPP1R14A TNFRSF13C SEMA6C CD248 VMO1 PDZD2 NMI LDLRAP1 INPPL1 CD2AP PLEKHO1 ACRBP CASP3 CAMSAP1 LAT2 SNAP25 SEMA4D FKBP14 CD33 GNLY CDH5 IL2RG VPS4B SERPINH1 ACOX1 CNP TRIM5

Column: mmc1.xlsx-ST8-Unnamed_381
Genes (47): BMP6 TREML1 CNST MICALL2 CCL19 FKBPL TBC1D23 NBN PMS1 MITD1 ARHGEF12 ECM1 USP8 CEACAM6 LMNB1 TDRKH GCHFR KLHL41 ITGA6 DNAJB14 CRYM DGKZ SDC1 PIKFYVE S100P LTB DDAH1 ARHGEF10 AKAP12 IL1B CEACAM3 NRGN VWF SH3BP1 DDHD2 CYB5R2 SERPINB8 SLIT2 AGR3 CD6 RECK DAPK2 PLA2G7 TPSAB1 COCH CASP9 ACP6

Column: mmc1.xlsx-ST8-Unnamed_382
Genes (47): ARHGEF12 CEND1 CPXM1 ADAMTSL4 CLEC4A FKBPL FGF20 EP300 MAPK13 MMP13 AXL PTH1R CD28 YES1 HBEGF HMCN2 TRIM25 CAPS AKAP12 CLIP2 KHK SEMA7A AZU1 KRT19 PTPN1 NFATC1 BCL2 PTEN RGS10 IQGAP2 DBNL MAMDC4 NFU1 SRPK2 SMAD1 CEP112 BACH1 CRKL SERPINB9 MAX BMP6 MMP7 PPP1R12A ICA1 SKAP2 FGFBP2 CASP1

Column: mmc1.xlsx-ST8-Unnamed_383
Genes (48): NOTCH3 INPPL1 RASSF2 CPVL KRT19 SAXO6 NUB1 REPS1 TIA1 ICA1 UNC79 NMI FUCA1 CTSF CAPS FABP5 RILPL2 CNP JAM3 CXADR CR2 CGA AXIN1 CEACAM3 MIA HHEX MTUS1 BDNF SDK2 MAPK13 PCDH12 SATB1 RABGAP1L SFRP4 DENR MFAP5 VPS4B GLRX IL33 CD276 PEAR1 NIT1 YTHDF3 COL5A1 PI16 DLG4 EP300 FAM171B

Column: mmc1.xlsx-ST8-Unnamed_384
Genes (47): CPXM1 S100A12 CDH6 ANGPTL1 AZI2 NOTCH3 PLA2G15 TTF2 NRGN CASP1 PLXNB3 FOXO1 GZMA SLMAP GPRC5C PALLD SNCG IL2RG ENPP2 ENPP7 MZB1 CEP170 TNFRSF4 SAMD9L SERPINA9 TPPP3 SERPINB1 ANXA4 IFIT3 NFU1 ACOX1 VAV3 IRAK4 CEND1 TK1 PKN3 SOD3 INPP1 MGLL IL1R1 NMI KAZALD1 CDA MAP4K5 PCDH7 BMP4 CORO1A

Column: mmc1.xlsx-ST8-Unnamed_385
Genes (49): CEP112 MUC13 FAM3B SHMT1 SLC39A14 FKBPL GSTA1 DRG2 BGLAP SYT1 PLXDC2 ITGA6 APOC1 MTSS1 TRIM24 RBKS SCRN1 IL2RG MZB1 IGFBP3 LRRN1 CPPED1 GALNT7 RGCC NRGN NCK2 PSPN TDRKH DNM3 ADAM23 SPRY2 RIGI KITLG VPS4B LPCAT2 PDE5A IL6 GLRX CORO6 IQGAP2 RAB33A FUCA1 CRYM ICAM5 SLAMF6 IPCEF1 ENAH RTN4IP1 CACNB3

Column: mmc1.xlsx-ST8-Unnamed_386
Genes (48): BACH1 RBKS FEN1 KRT18 PDGFRA CCDC134 DGKZ STXBP3 ACY1 TFF2 KLHL41 MILR1 NAGA DLG4 RGMA IL18 KRT19 MED18 RBPMS2 PDZD2 YES1 SUGT1 SPINT1 AXIN1 IMPA1 ARHGEF10 SEMA3G ARAF CXCL9 SV2A CD300LG PRKG1 SIT1 MAMDC2 CD276 VWF SPINK5 TGFA IL2RG CRTAC1 SERPINH1 CLIC5 ACY3 LAT2 NFKB1 MAX CASP7 KAZALD1

Column: mmc1.xlsx-ST8-Unnamed_387
Genes (48): CDC27 FST BCAT1 BDNF TBC1D23 ARFIP1 TDP1 PTK7 MME CTSC ICA1 MITD1 AKT3 SAXO6 AAMDC CDH3 TFPI2 WIF1 DYNLT3 TWF2 OMD CETN3 NOTCH3 GRK5 TIA1 ITGA6 FUOM HBEGF NFU1 SEMA7A ADAM22 NRP2 PLA2G4A BMP4 PTPN9 HLA-DRA CCL19 CTSE SBSN IMPACT LAG3 TLR4 LY75 FAM13A SDC1 TNN CASP1 CNST

Column: mmc1.xlsx-ST8-Unnamed_388
Genes (46): TFF1 THBS2 TBL1X NMT1 ACHE MYO6 CEP112 ICAM5 MYL3 RARRES1 THBS4 COCH LGALS4 SERPINA9 NFE2 EHBP1 PRRT3 OSBPL2 CNPY4 CNTN4 NFX1 CIT CEP170 SEMA4C CTF1 MGLL PMM2 CES3 BOC CDH1 CD22 LRRN1 TPPP3 PALLD SMPD3 FES CRTAM MAX AKR1B1 BPIFB2 CCER2 SPP1 NMI PLXDC2 TRIM25 LTA4H

Column: mmc1.xlsx-ST8-Unnamed_389
Genes (48): REEP4 DXO CSNK1D SLC39A14 MGLL OMD FCGR2B ANXA3 HBEGF BID PDE5A RETN TIGIT NRGN ADAMTS4 UNC79 FMNL1 DLG4 TK1 DGCR6 NCAM1 AOC3 PIK3AP1 PFKFB2 F2R SAXO6 SIT1 MB CEACAM19 MAVS FABP5 LZTFL1 SPAG1 SKAP1 DBNL CCL21 TGFBR3 CSF2RA PRSS27 PSTPIP2 CD248 TNC INPPL1 TRIM26 ADAMTSL4 DAB2 TRAF2 PDGFC

Column: mmc1.xlsx-ST8-Unnamed_390
Genes (49): AAMDC DECR1 SV2A YES1 DDR1 RIGI SLA2 IL31RA SATB1 TNFAIP8 FCN1 ARHGEF10 JAM3 DPEP2 PMM2 MYCBP2 CCL17 SERPINH1 WAS VAMP8 DENR TCN2 PDGFB IL1RN ANGPT2 SLC39A14 APBB1IP PI3 MICALL2 PALLD SNAP23 TOR1AIP1 MYL3 RBKS NPTX1 TRIM5 DDAH1 SSH3 VPS4B SLITRK2 GKN1 SKAP2 PRSS22 CES1 KLHL41 TNFRSF10C AKT3 MGLL SCGN

Column: mmc1.xlsx-ST8-Unnamed_391
Genes (48): AMOT FOSB TIA1 TIMP4 CEBPA ANGPT1 REEP4 RSPO1 SV2A RRM2B TBC1D23 CIT FOXO1 ENTPD2 DIABLO CHI3L1 ITGA2 SFRP1 CLIC5 CSF2RB ECHDC3 VSTM2L LBP ASRGL1 CXCL9 NFATC1 AREG SELPLG LCN2 NEXN CRTAC1 CASP1 CSF1R IL1R1 SPRY2 TBCC NTF4 PDE5A AOC3 OSCAR EHBP1 CA4 AXIN1 PCDH7 USP25 STK24 ARFIP1 USP8

Column: mmc1.xlsx-ST8-Unnamed_392
Genes (48): NUB1 SSH3 APOC1 BMP4 CAPN3 TPSAB1 TLR2 C1QTNF1 CNP TRIM25 TRAF3 CPB1 TSPAN8 DOK2 CLEC4A APOBR GRP C2orf69 KRT5 ARHGEF12 GCHFR KLK14 ARFIP1 CD70 LAG3 B3GNT7 SERPINH1 HSD17B14 ANXA4 CLEC1B SUGT1 DPP4 C2CD2L S100A16 INHBB SAA4 GAS2 IL17D GCLM IL6 KITLG HCLS1 HBEGF CHAD DAPK2 TLR4 RABEP1 LRRC25

Column: mmc1.xlsx-ST8-Unnamed_393
Genes (47): MST1 TNN SLC39A14 SEMA4D ECHDC3 CORO1A TPPP3 TIA1 MYBPC1 KLRB1 CAMLG RGMA CCL19 VCAN GIMAP8 SMTN SMAD1 ICAM5 VAV3 SPINK5 MPHOSPH8 FOLR2 FEN1 DGCR6 TBC1D23 CD34 MMP9 DAB2 ITGAL TP53 CUZD1 EDIL3 ITGA2 STK24 EGF RIGI CX3CL1 CETN2 CYTL1 LAT2 ACE LEP ITGAM EHBP1 PKN3 PTPRM LACTB2

Column: mmc1.xlsx-ST8-Unnamed_394
Genes (48): CEP112 FXN NFATC3 NFIC GLYR1 MYL3 BRSK2 SERPINI1 MITD1 EIF4E HCLS1 PSRC1 GRK5 LCP1 CRYM CSF3R NGF TRAF3 KRT5 ANXA11 INPPL1 GFAP CCND2 TNFRSF10C TNFSF13B NOS1 TRIM24 NMNAT1 ARFIP1 TRIM25 NCF2 PSTPIP2 AKR1B1 EVPL OXCT1 LEFTY2 PADI2 CDCP1 VPS4B PTPRZ1 STX1B FOSB GFRA2 SEZ6L2 RAB33A HSPA2 LRG1 CAPS

Column: mmc1.xlsx-ST8-Unnamed_395
Genes (48): GRK5 NRCAM EHBP1 GMFG PIKFYVE DMD DLG4 DAB2 SPRY2 REG4 PDZK1 NID1 ARHGEF10 SPINT1 DTD1 ANXA4 KLHL41 FBP1 SNAP29 BMP6 SUSD2 SEMA4D VCAN CPVL NMI GALNT2 CAMKK1 CASP10 UNC79 RCOR1 DSG3 AREG PPP1R12B SBSN MMP9 ARAF TSNAX LTBP2 PIK3AP1 EXTL1 HRC AKAP12 FOSB PLEKHO1 LTA4H AIF1 TPSAB1 IL32

Column: mmc1.xlsx-ST8-Unnamed_396
Genes (48): HCLS1 IL32 ESYT2 OLR1 THBS2 CNST SLITRK1 FUCA1 HLA-DRA PRSS53 CILP MME DIABLO NCAM1 ANXA11 ANXA4 DPP6 NFU1 VASH1 EDIL3 TIPE2 S100A3 SEMA4C MZT1 EIF4EBP1 BID KHK MANSC1 CFC1 MAVS PLAT ITGB1BP1 PINLYP RPA2 YES1 HPSE ITPR1 FCRL1 CASP1 GMPR GPR37 CEACAM1 SKAP2 RABGAP1L NXPH3 EIF2AK2 VAV3 PLA2G15

Column: mmc1.xlsx-ST8-Unnamed_397
Genes (49): LY96 EIF4E LILRA6 AGT CCL17 DCTD DMD ACY1 NFATC1 GNE MGLL PNLIP PSIP1 FGR PIKFYVE SCG3 MMP9 NMT1 WNT9A TANK IL34 THTPA TNFRSF10C AMOT VPS4B CTF1 CCL20 PADI2 AIF1L RBP7 AXIN1 RWDD1 TNFRSF8 SMNDC1 ENPP2 TGFA DIABLO SCRN1 DOK2 SELE IFIT3 CDHR5 TGFBR3 MMP7 S100A4 MAP2 KAZN ITPR1 GCLM

Column: mmc1.xlsx-ST8-Unnamed_398
Genes (48): SNED1 SERPINE1 IL2RG PDGFRA SAMD9L NCF2 S100P TRIM21 GCNT1 CD8A C7 ANGPT1 SLC39A14 ARHGEF10 IPCEF1 ICAM5 AIF1 MFAP5 SLMAP LTA4H VSIG10L DOK2 EDIL3 DBNL FOSB KLK10 OXT NUB1 M6PR KRT19 PTEN GPD1 PSTPIP2 IL6R CCL22 NPTX1 FABP1 EIF2S2 SMAD3 CD109 GGH CEBPA CTSH GSTA1 AKT1S1 MGLL PI3 SFRP4

Column: mmc1.xlsx-ST8-Unnamed_399
Genes (46): RPE SDC1 STXBP1 DNAJA2 PLXNA4 HPGDS PTK7 TIE1 NOTCH3 IL3RA PRUNE2 C1QTNF6 SV2A THBS4 C1QA CTRB1 FCER1A SUSD5 RSPO1 ARHGAP25 MYBPC2 NRP2 FEN1 CASP1 TIA1 TARBP2 TIPE2 DAAM1 RABGAP1L MAVS ART3 LSP1 IMPA1 CD93 PLCB2 DENR INPPL1 TFF2 PKN3 IL22RA1 ANGPTL1 CD248 NCF2 AMOT CD200 CNP

Column: mmc1.xlsx-ST8-Unnamed_400
Genes (47): NBN MAMDC2 TEK GLRX DNER IGSF9 RNASEH2A SPINT2 DSC2 RAB33A ANXA4 PBLD TLR1 KLHL41 STX8 CTSH ITGA6 S100A4 BGLAP CSF2RA SDCCAG8 GLYR1 GRK5 CASP2 ARFIP1 PPP1R12B FOXO1 TREM2 AXL GGT1 VPS37A CCL27 GGT5 TSPAN8 CRYM FABP6 MCFD2 SIRPA TP53I3 KLK14 PTN MICALL2 SNX5 GOT1 GCLM CHRDL2 SCT

Column: mmc1.xlsx-ST8-Unnamed_401
Genes (49): AMOTL2 REG1A SAMD9L ASPSCR1 GSTA1 LCN2 ITGB1BP1 HPSE AIFM1 PKD2 LILRB1 ITGB7 KITLG TLR1 S100A3 CD2 PTH1R DAB2 FMNL1 KAZALD1 MAX TNFRSF4 VASH1 SPESP1 IFNLR1 ICAM5 SERPINI1 TMED8 CASP7 CCL21 C2orf69 RAPGEF2 FXYD5 NMI CPVL TP53 NFU1 PPCDC GRK5 BRSK2 NUB1 BPIFB2 NGF JAM3 IL18 TANK TFPI2 ARAF CSNK1D

Column: mmc1.xlsx-ST8-Unnamed_402
Genes (49): ACE CHGB CTF1 INPPL1 SAXO6 KRT18 NPTXR MEGF11 ENTPD2 CPVL LAT2 LILRA6 STXBP1 PKN3 AMOTL2 ING1 INPP5D ANGPTL2 TNFSF12 IL34 DAB2 KRT19 CD69 TRIM21 ITGB1BP1 FLRT2 GPRC5C ISM1 MAN2B2 RIGI PCDH7 NRGN DCTD CD7 IL1RN LY75 NMT1 NID1 ADH4 LMNB1 DECR1 CST7 IGSF9 ITPA TANK CPPED1 SCARF2 APOBR ATOX1

Column: mmc1.xlsx-ST8-Unnamed_403
Genes (49): LPP NOTCH3 SMAD2 EBAG9 PLA2G15 IMPACT FOSB EIF2S2 ARSB OSCAR PINLYP CDH5 YES1 PSTPIP2 CD22 CD300LG MAVS LAIR2 WASF1 MILR1 PIGR NEDD9 FKBP7 RBKS MITD1 PPP1R12A NSFL1C APOC1 TRIM21 IPCEF1 MYO6 KLK7 FTCD NFKBIE KLHL41 GIT1 DBNL SFRP4 DNM3 BGLAP ANKMY2 C1QTNF6 LRRC25 GALNT2 EPHB6 FOLR2 GNLY FES CEACAM5

Column: mmc1.xlsx-ST8-Unnamed_404
Genes (48): ANGPTL4 B3GNT7 ACP6 CASP2 EIF2AK2 NCF2 SERPINB9 CPQ TIA1 SEMA7A PKN3 GRK5 COCH IL32 PLXDC1 BST1 LCP1 AIF1L TXNDC9 FLI1 NUMB PPP1R2 MAN2B2 C1QTNF6 NRTN PIK3AP1 FOXO1 ADA MYOC REPS1 CASP7 AXIN1 SYTL4 TLR3 RGMA CHI3L1 FGFR2 SNCG LILRA6 PFKFB2 MYO9B FUT8 RBP5 NFU1 POF1B FBP1 BIN2 ACY1

Column: mmc1.xlsx-ST8-Unnamed_405
Genes (48): AKT3 PRSS53 NMT1 IQGAP2 ANXA4 ENO3 PINLYP CCL19 KRT19 CDH1 SNAP23 LAT2 SKAP2 PHACTR2 CD33 PDE5A FXYD5 PLCB2 MYL3 GALNT3 ARHGAP25 TFF1 MST1 SLAMF8 FLT3LG LTA4H CASP8 SPP1 MSR1 TXLNA CHM CASP2 EIF4E ACE2 TNFSF13B FCGR2A AP3B1 MAVS BMP6 TNFRSF4 CD86 IGFBP3 PODXL2 ITPR1 BLNK ACTN2 IL6R RAB33A

Column: mmc1.xlsx-ST8-Unnamed_406
Genes (48): RBP7 CNPY4 LBR AREG MITD1 FRZB STX6 TSNAX CDC42BPB ANGPTL2 FXYD5 RIGI NELL2 FCGR2B AIF1L MB FABP6 CST7 PPP1R12B DGCR6 CEP112 WFDC2 MAVS VWC2L NRP2 GCC1 NUDT16 CSF3R HBEGF SLC39A5 LPP TBC1D5 CLEC10A LATS1 CA12 KLK15 MICALL2 CD8A ARAF CD276 THTPA QSOX1 TIA1 TLR2 CELA2A CSF2RA PSIP1 SWAP70

Column: mmc1.xlsx-ST8-Unnamed_407
Genes (47): PACS2 SEMA6C CDH1 TACSTD2 SPINK5 GATA3 TSPAN8 CTSC TANK TRIM21 OSBPL2 SPINT2 ANXA4 GLB1 NFATC1 ITGAM BST1 PRKAR2A SERPINA1 DUT ARL2BP FCRLB MYO9B FES FAM3B PAK4 THOP1 FEN1 CNST CSPG4 ANGPT1 DNAJB14 DLG4 ZBTB16 TBC1D23 PTN LAT OXCT1 COL9A1 NUB1 PDGFA SLITRK2 FMNL1 PODXL TFF3 IL17D HHEX

Column: mmc1.xlsx-ST8-Unnamed_408
Genes (49): GRK5 TRIM25 CA3 RNF41 SATB1 EDNRB KRT19 CNP LRG1 TK1 PI3 CSNK1D IL17RA SLC39A14 SBSN GMFG C1QTNF6 CPLX2 ITPA PKN3 HRC VASH1 PHACTR2 TRIM21 MFAP5 CD209 LTB POMC SPINT1 GDF15 CCL21 SUSD1 PTPRH PON1 L1CAM SERPINB6 DBNL CEACAM19 KLK13 SEZ6L2 ITGAL ING1 APOBR NUB1 SORD PFKFB2 CD6 PIK3AP1 CD33

Column: mmc1.xlsx-ST8-Unnamed_409
Genes (49): LPP SNAP23 SHMT1 LILRB2 DCTD CA3 WNT9A RAB33A TLR1 TLR3 LATS1 SPOCK1 RIGI SIGLEC9 RRM2B SV2A SKAP2 CCDC134 LPCAT2 NPL SUSD5 RBKS MZT1 SNAP25 VSTM2L CASP2 GOPC DDR1 CRYM MPI PKN3 SLAMF6 VNN2 SEMA4C PLA2G2A VPS4B DPEP2 EREG AHNAK2 ANGPTL7 IL1RN LTA4H DENR TYRP1 CILP PODXL2 C1QTNF6 DBNL CXCL1

Column: mmc1.xlsx-ST8-Unnamed_410
Genes (49): VWC2L OLFM4 DAPK2 DGKA TNFRSF17 ARFIP1 C7 BID ARHGEF10 STXBP3 FOXO1 FXYD5 CAMKK1 DIABLO CLSTN2 TPSAB1 PHACTR2 ANKMY2 NID2 CCL13 NOTCH3 CES3 LCN2 TGFBR3 OSCAR TCL1A SLURP1 EHBP1 SELPLG TACSTD2 FGR CASP2 TLR2 EDIL3 SORBS1 RAB33A LYN QDPR ANGPT1 MAVS SNX15 SIGLEC1 DNER PTPRF DPP6 SFRP1 SUSD4 KITLG NMI

Column: mmc1.xlsx-ST8-Unnamed_411
Genes (48): C1QA GNLY CNP NPY FXYD5 EGLN1 DNAJC9 PLA2G2A CLEC10A DAB2 EIF4EBP1 TYRO3 APOL1 ANKMY2 PLXNA4 AGT DPP4 CASP1 EIF2S2 CLIC5 BOC TMPRSS11D BST1 DXO ZBTB16 PDLIM7 GATA3 CEBPA LAG3 LAT2 VWC2L NFATC1 CACYBP CEP85 GIT1 NUMB MET NRGN MOCS2 SUOX HCLS1 GCHFR ARF6 FGR PI3 CEACAM1 B3GNT7 TREM2

Column: mmc1.xlsx-ST8-Unnamed_412
Genes (49): YES1 EVI5 THTPA MAPK13 CLEC4M CPB1 SIRPA GRP NUB1 ARHGEF5 SUSD4 MITD1 PCDH9 SERPINB9 ITPA LPP DRC8 GGH CD109 DHRS4L2 CYTL1 CXCL11 CCL13 ESYT2 STX7 PRUNE2 GDNF MASP1 SIL1 BLNK GCLM RILP RCC1 ARAF SERPINI1 AHNAK2 COL9A1 FEN1 CD22 CYB5R2 CD33 SLAMF1 GMFG TLR4 FOSB KAZN ITGA2 CRYM MMP9

Column: mmc1.xlsx-ST8-Unnamed_413
Genes (49): DNAJC21 NCF2 TNFSF8 CHRDL2 PADI2 AGR3 COL9A1 ACE TIMD4 ARID4B AMN ART3 GLRX5 MZT1 MYBPC1 ADAMTS4 FCGR2A MYO9B ANGPT1 CPLX2 SFRP1 VNN2 OSBPL2 SCRN1 AP1G2 KLHL41 SIGLEC1 LPP PKN3 DGKZ CDC42BPB GBP1 APPL2 AXIN1 DCTD HMOX1 MYOC AREG NRCAM HS6ST1 AZI2 GFRA3 LEP CLIC5 SLIT2 GRK5 LRIG1 CSF3R CD33

Column: mmc1.xlsx-ST8-Unnamed_414
Genes (47): CORO1A CD84 GCNT1 LTA4H AMOT RCOR1 S100P PRSS27 NID2 BID NMT1 HMCN2 CSPG4 GGACT MYO9B CCND2 GTPBP2 HEXIM1 ACADSB EDIL3 FCN2 NFYA CTSC NPTXR CA4 BAX MB CEACAM1 PDCD1LG2 CXCL1 CPLX2 GPR37 PEAR1 RAB33A CCL19 BOC CNST SOX9 NMI TNFSF10 PIK3AP1 PHACTR2 APOL1 CYTL1 DXO PLCB2 VNN2

Column: mmc1.xlsx-ST8-Unnamed_415
Genes (47): VWC2L C1QA CTF1 FGFBP3 GGH DRC8 LHPP NRGN CD200 KLK13 COL5A1 WFDC1 MAVS CCL11 CCL17 SUSD1 MERTK BRAP CD209 VNN2 SLMAP TREM2 PPP1R12B NRCAM CEP112 CEBPA SELE PSTPIP2 ICA1 LYN ARAF MYCBP2 IL32 PSRC1 NCF2 SPINK4 SIRT2 NFX1 C2CD2L ADAM23 CPPED1 DSC2 CALCOCO2 PHACTR2 DAAM1 PRSS8 DBNL

Column: mmc1.xlsx-ST8-Unnamed_416
Genes (48): GALNT7 STAM DPEP2 MET CST6 TNFSF14 MILR1 SORCS2 TNFAIP8 CXCL1 CPB1 DBNL RAD23B YES1 MICALL2 SKAP2 PPP1R12B TP53 NMI MAP2 WWP2 S100A3 SERPINI1 ACYP1 GPD1 COL9A1 IL6R CILP SPRY2 GPR37 PCSK7 CAMSAP1 CD33 ARSB CA4 GCHFR MYBPC1 DNAJC6 RECK FCN1 DENR CCL7 DLG4 DHRS4L2 ROR1 SUSD2 NEXN CTSH

Column: mmc1.xlsx-ST8-Unnamed_417
Genes (46): ARID4B PRKAB1 PI16 CPLX2 THTPA CX3CL1 CD101 TYMP CRTAC1 ARB2A RTN4IP1 CNST SORBS1 LZTFL1 IFT20 PSRC1 NFATC1 PLXNB3 FOXO1 SCRIB CD8A SLC39A14 REG1A SELE ITGBL1 NRP2 ACE RILP TXNRD1 OGN ELAC1 HMOX1 CPQ DKK4 ITGA2 DSC2 CRKL RABEP1 STX16 FKBP7 DENR NID1 AXIN1 CSF2RB CCND2 SYTL4

Column: mmc1.xlsx-ST8-Unnamed_418
Genes (47): MMP3 GIMAP8 ACADSB CNPY4 ICAM3 HMGCL ACY1 GTPBP2 NBN TMCO5A AK1 ANGPTL1 GPRC5C DGKA MRPL46 CD163 CCL19 GZMH NUB1 ISM1 SH3BP1 TDP1 FETUB SUSD2 CLEC11A PLEKHO1 INHBB SUGT1 EGFLAM LAYN SV2A CXCL1 HPGDS NPY CTF1 VSIG2 SMTN FOXO1 TANK PBLD IL33R IL32 FCN2 ARID4B CHGA IL33 FLI1

Column: mmc1.xlsx-ST8-Unnamed_419
Genes (48): TIA1 PCDH1 PDCD1 LAMP3 PTPRZ1 CX3CL1 TBC1D5 DNM3 TMEM106A NCAM1 LAG3 VEGFC CEP112 ELAC1 PPP1R9B GALNT3 CALCOCO2 GPD1 ENAH PKN3 CDHR2 IL6R CNP GIGYF2 BMP4 SLAMF7 AP3B1 PAK4 GLRX COPB2 LHPP MVK ITGBL1 DBNL PCDH9 IL34 GTPBP2 IL3RA ANPEP KITLG ARFIP1 NCK2 PCOLCE GALNT2 TRIM21 CSF3 LGALS4 LAT2

Column: mmc1.xlsx-ST8-Unnamed_420
Genes (47): LHPP NRP2 ANXA4 XIAP OSM SPINT2 DENR LTBP2 LRIG1 DAB2 CORO1A FOXJ3 IL32 RILP SATB1 VSIG10 MYOM1 SNCA RAB33A SULT2A1 LY75 LRRFIP1 FKBP14 TRIM21 PTPN9 ITPR1 RSPO1 DLG4 DFFA LAT HNMT MAMDC2 NFKB1 REG1B CCL19 CD27 VWA1 C1QTNF6 EGFLAM PLAT AMN LSP1 DNAJC6 SEMA7A MITD1 LYN VNN1

Column: mmc1.xlsx-ST8-Unnamed_421
Genes (47): SERPINB8 C1QTNF6 ENPP2 FOXO1 ARID4B AOC3 KRT19 C19orf12 PTN OSM S100A14 FABP5 CASP2 KRT5 FBP1 STAMBP HLA-DRA FOSB OTUD6B PIK3AP1 FAM171B PLAT CEP112 SIGLEC6 IL3RA OSBPL2 RGS10 PCSK7 LGALS4 ARAF CSNK1D MMP7 IL18BP B3GNT7 TBL1X TFPI2 MET BOC SOX9 RBP2 SPINK1 CRYM FKBP7 VAMP8 LDLRAP1 DKK4 LBR

Column: mmc1.xlsx-ST8-Unnamed_422
Genes (45): TRIM26 DRC8 SFRP4 CIT AMOTL2 CELA3A ARID4B VSTM2L PIGR PLXDC1 DGKZ GIMAP7 STC2 CNST CASP2 LTB RIGI SERPINE1 GAS2 BLNK KITLG DLG4 SKAP2 FLI1 DNM3 GTPBP2 SEMA6C PIK3AP1 SEMA4D FXYD5 REG3A SPINT2 TGFBR1 SPON2 NUMB TIE1 TEF EDIL3 LRIG3 MVK SLC39A14 SORD BMP6 LTBP2 PI16

Column: mmc1.xlsx-ST8-Unnamed_423
Genes (47): CSF2RA CES1 ICA1 CD300C TGFB2 AMOTL2 LEFTY2 CD48 NGF CSPG4 SPINK5 RBP7 THTPA LY96 NCF2 GTPBP2 PCDH1 SNED1 CLSTN2 YOD1 ITGA11 SIRPB1 CD8A FADD USP8 GATA3 WFDC2 MITD1 LUZP2 VCAM1 ACRBP MMP9 PILRA SLAMF8 CPA2 CCL21 DIABLO CTF1 CD93 SKAP2 MYBPC1 SV2A LPP PTPN1 C7 GALNT3 GP6

Column: mmc1.xlsx-ST8-Unnamed_424
Genes (46): FGFR2 MYO9B LDLRAP1 ITPA PCDH12 LMNB1 SCN4B CSF2 ACRBP MUC13 BAG4 ARFIP1 PSRC1 NRGN C1QTNF1 ENPP2 ANGPTL1 ARHGEF12 FBP1 LHPP IL1RN TYMP DBNL FMNL1 DOK2 AIFM1 PPP1R12B AK1 THTPA EPHB6 IL1R1 KLK13 PDGFRA LYZL2 FCRLB CLEC7A SKAP1 DMD OSBPL2 METAP1D RNF43 PDGFB CDCP1 CLSTN2 KLRK1 CDH2

Column: mmc1.xlsx-ST8-Unnamed_425
Genes (48): DTNB LPP MCTS1 SOD3 MYOM1 PHACTR2 AMIGO2 CAMLG TNFRSF10C IL6 CD2AP HHEX MGLL REG3G UBE2Z PPP1R14A GIMAP7 EIF2S2 HPGDS GGT5 CHGA SDC1 PIK3AP1 HRC GNLY DENR IL17RA OSCAR NGFR DBN1 PSIP1 DAB2 LTB ANGPT1 NTRK3 NT5E AXIN1 S100A12 SERPINB9 CD300LG PRUNE2 CD1C SUSD2 ENAH BCL2 MSR1 CD34 SNAP25

Column: mmc1.xlsx-ST8-Unnamed_426
Genes (47): RAPGEF2 IDO1 LY96 BMP4 MAMDC2 CNP TLR3 SPTLC1 MDGA1 DECR1 CDCP1 TEK MME SCRN1 SV2A BLNK PTPN1 COL9A1 MZB1 GDF15 INSR CDH5 COPB2 PCSK7 BTN3A2 SERPINB9 RNF41 SKAP2 SNX15 LMNB1 SPINT1 WFIKKN2 DAPK2 CAPS TIPE2 FEN1 S100A3 FOXO1 OPLAH MTDH MYL11 CHGA ADAM22 SORBS1 SERPINA1 IL3RA CD72

Column: mmc1.xlsx-ST8-Unnamed_427
Genes (49): CRYM SELP LGALS8 EDA2R KITLG DTD1 RILPL2 CORO1A PSAPL1 DNAJC9 MYO9B CACNB3 SCN4B CPLX2 SORD DDHD2 THTPA TFPI2 PMS1 HSDL2 CRIM1 AMOT FCGR2A TYMP C1QL2 GLYR1 CC2D1A RNF43 NCAM1 MME DLG4 FOSB USP25 CDH1 QDPR NIT2 TNFSF11 PDGFRA IGSF9 CSPG4 HMCN2 SCRIB GLIPR1 CDH5 IQGAP2 WNT9A COPB2 CRADD TEF

Column: mmc1.xlsx-ST8-Unnamed_428
Genes (47): FCRL5 TFF2 MMP1 ESYT2 TLR1 KLK15 AMIGO2 CCL20 NPTXR UBE2Z AKAP12 CILP PTPRF TRIM40 DGKZ KLK11 L1CAM ICA1 SERPINB1 ITGB1BP1 FKBP14 NPTX2 C2CD2L SOX9 FLRT2 APOBR ANGPT1 ACP6 SPOCK1 TYMP EDIL3 TANK SDC1 CD248 CCL13 RARRES1 ADAMTSL4 CRADD SOD3 ADAM22 CXCL1 FUCA1 PXDNL TTF2 LAT2 COL5A1 MANSC1

Column: mmc1.xlsx-ST8-Unnamed_429
Genes (49): VPS53 CMC1 PLXDC2 TYRP1 RBPMS2 ELAC1 SCARF1 ALDH5A1 PTPRF CD48 ICA1 CD109 TEK DDAH1 NPTX1 IQGAP2 TLR4 MERTK IFIT3 DNAJB6 PTK7 EIF4EBP1 NCF2 MITD1 SMPD1 FCER1A ASPN CPQ LILRA6 RGS10 CGREF1 AGT FKBP14 RNASEH2A APOA1 GFAP CDH3 NMI CHGA CD276 WFIKKN2 CLEC7A CNP TNFRSF1B C2orf69 NIT1 SORBS1 TRIM21 SLC39A14

Column: mmc1.xlsx-ST8-Unnamed_430
Genes (47): APOA1 COCH NRGN SEMA3G ARHGEF5 PDGFA CD109 FUT8 PADI2 AXL IFT20 ARFIP1 IL2RG DAB2 ACHE MOCS2 CLSTN2 EGLN1 OSBPL2 NRCAM IDUA CNTN3 CSF3 DNAJC9 CD276 DDR1 PIGR LYN C1QTNF6 APOB PLCB2 ARL13B ART3 GALNT10 MAPK13 GLB1 NMI LTA4H XRCC4 ADAMTSL4 CRYM CELA3A NPY PGLYRP1 RSPO1 HS3ST3B1 COPB2

Column: mmc1.xlsx-ST8-Unnamed_431
Genes (46): MAVS C19orf12 FKBP14 SELE NMI CASP2 MRPL46 ERN1 MST1 TK1 FAM13A MYL3 SKAP2 BACH1 SWAP70 FADD VSNL1 IMPA1 PRUNE2 EBAG9 TNXB RTN4IP1 NRGN RCOR1 SCARF1 IL15 LRIG1 LCN2 SCT NPTX2 GNLY AAMDC PCDH12 C2orf69 CRLF1 CACYBP PPP1R12B CDC27 ANXA3 CD48 SUSD1 MDK ADA CD22 CRADD C1QTNF1

Column: mmc1.xlsx-ST8-Unnamed_432
Genes (45): SH3BP1 VSTM1 MAX S100A12 PRSS27 THTPA FXYD5 ENO3 IL16 RBPMS2 YES1 TK1 FCGR2B MIF EIF2AK2 FKBP14 GIMAP8 LMNB1 CHAC2 DAB2 PDGFC SLMAP HS3ST3B1 SOX9 MICALL2 ADA RAD23B MYOC DPP4 BDNF ARL2BP TANK METAP1D LPCAT2 SCARF2 GPNMB CD34 CNTN4 DNMBP NFATC3 NFX1 NRGN ICAM2 RGS10 GPD1

Column: mmc1.xlsx-ST8-Unnamed_433
Genes (47): SAXO6 PPM1F TNFSF13B TARBP2 CDHR5 MASP1 SEZ6L2 F11R DGKA EBAG9 TRIM21 RGS10 RILP F2R CXCL9 PKD2 NPTXR MVK SERPINB9 CLEC5A MYCBP2 APOE CXADR CCL11 LPP EIF4E NGFR CRTAC1 BRSK2 DLG4 NFATC1 FABP4 CD86 ENOX2 COL9A1 ACHE ISM1 LPCAT2 PACS2 FGD3 ENO3 AXIN1 CD83 BCL2L11 SCRN1 CNP CDA

Column: mmc1.xlsx-ST8-Unnamed_434
Genes (47): POMC RALY SEMA6C C1QTNF6 OPLAH NUB1 NAMPT SPINT1 KLF4 FOSB SPAG1 ELAC1 FAM3B ANGPTL7 NRTN DRC8 FOLR2 CRTAC1 ARID4B LMOD1 BCR SNAP29 NOS3 GPC5 REG1A CD14 MDGA1 ANXA3 NGF CCL19 PINLYP HTRA2 EIF2AK2 TNFSF10 LDLR EPHB6 CELA3A AP2B1 VEGFC SH2D1A SNED1 MB CRYM IGSF21 WFDC1 HBEGF GP6

Column: mmc1.xlsx-ST8-Unnamed_435
Genes (47): NEXN ECHDC3 GTPBP2 LYN TF MYO9B PSPN KLRK1 ADAM12 ARSB GDNF CASP2 CYTL1 CDH5 CA3 FADD MGLL WNT9A TFF3 NEDD9 EIF4E RCC1 TSPAN8 CELA3A NPPC VSNL1 TNFAIP8 PODXL2 PSRC1 MED18 GCNT1 PALLD VSIG2 BOC LCP1 IL34 PRKAR2A RETN GGACT SPINT1 ANGPTL1 NMI NOS3 RILPL2 BST1 LAG3 CEP112
